Paper: PMC6338021
Gene lists read by software from the paper's tables and supplementary files (Rummagene). Names were converted to human gene symbols, whatever the organism studied; row order is not kept.

Column: Table_2.xlsx-All_xls-Column2
Caption: not shown. The protein composition of each preparation was determined by MS/MS analysis (Table **S2**)  Click here for additional data file
Genes (29): KHSRP, ACTA1, HNRNPK, VIL1, COL7A1, CPS1, IMMT, KRT8, TUFM, KRT2, AHNAK, TUBA1A, CS, DST, UBC, SERPINB1, H1-3, LRBA, KRT10, NPM1, PPP1R3E, KLHDC10, COXFA4L3, FCGBP, TTN, ATP5F1A, KRT9, CKB, SERPINB6
